Paper: PMC6646320
Gene lists read by software from the paper's tables and supplementary files (Rummagene). Names were converted to human gene symbols, whatever the organism studied; row order is not kept.

Column: 41598_2019_46772_MOESM1_ESM.docx-0-Target_Gene
Caption: capacity and proton leak levels showed concentration-dependent increases with ALA or ALA/SFC treatment (Fig. **S2**)  Supplementary Information
Genes (7): ATP5F1A NDUFB8 UQCRC2 HMOX1 B2M SDHB COX7A2
